Paper: PMC10833860
Gene lists read by software from the paper's tables and supplementary files (Rummagene). Names were converted to human gene symbols, whatever the organism studied; row order is not kept.

Column: pcbi.1011828.s001.docx-0-Gene_symbol
Genes (6): NPC2, IGFBP3, PSAP, CD109, BMP1, LTBP1

Column: pcbi.1011828.s002.docx-0-Gene_symbol
Genes (5): TXNDC5, CD14, MRC2, PRDX1, PPIA
